Gene lists read by software from the paper's tables and supplementary files (Rummagene). Names were converted to human gene symbols, whatever the organism studied; row order is not kept.

Genes (121): MTX3 UCP3 PDSS1 POLG SDHA DELE1 ECHDC2 TFAM NNT ARL2 ATP5IF1 GUK1 MRPS24 SPATA20 PCK2 MICU1 MTARC1 PGAM5 IMMP2L TTC19 GCDH ADHFE1 MCCC1 MTRF1L ENDOG ABHD11 BOLA3 BOK NDUFB8 AFG3L2 DBI RMDN1 MCCC2 IMMT GTPBP10 MRPL32 NUBPL CASP8 RNASEH1 NDUFB9 SNAP29 COA5 MRPS12 AKAP10 CMC1 OPA1 PDF SDHC CISD1 MRPS31 PMPCA NUDT9 SUPV3L1 MSRB3 ETHE1 ETFDH MUL1 TIMM29 ATAD3A TEFM DNAJA3 GATM DDX28 ADCK1 SLC25A32 MRPL27 SCP2 MRPS35 MRM3 COXFA4 PMPCB CSKMT HIGD1A TIMCC MTIF2 UQCRB MGST3 SLC25A26 NFU1 ECHDC3 CCDC127 TRMT5 SMDT1 ECHDC1 ISCA1 GRPEL1 LIG3 UQCC3 AGMAT HEBP1 SEPTIN4 MRPL48 SUCLG1 MPV17L2 TIMM9 STARD7 LONP1 COQ10A GLS2 PRELID3A FASTKD5 RTL10 NDUFS5 GPAT2 COQ3 ACSM3 MRPL13 TRIAP1 CROT DHRS4 METTL15 LRPPRC SDHAF4 ARF5 TIMM22 EARS2 REXO2 NSUN2 FASN THEM5 NDUFAB1
Column: glaf006_suppl_supplementary_table_s4.xlsx-Table_S4-Supplementary_Table_4_Association_between_the_expression_levels_of_genetically_predicted_mitochondrial_genes_and_appendiceal_lean_mass

Paper: PMC11926416
